Paper: PMC11841723
Source: Rummagene, which extracts columns of genes from supplementary tables. Genes are given as human symbols even where the study used another organism, and not in the table's order.

Column: shock-61-120.nxml-Table_1-Gene_mouse
Genes (5): CD163, CD38, GAPDH, MRC1, MSR1

Column: shock-61-120.nxml-Table_2-Gene_human
Genes (6): CD163, CD38, GAPDH, MRC1, MSR1, NLRP3
